Paper: PMC11504997
Gene lists read by software from the paper's tables and supplementary files (Rummagene). Names were converted to human gene symbols, whatever the organism studied; row order is not kept.

Column: antioxidants-13-01153.nxml-Table_2-Genes
Genes (6): ACAA1, ACACA, CAT, ME1, SOD1, SOD2
